Paper: PMC7574866
Gene lists read by software from the paper's tables and supplementary files (Rummagene). Names were converted to human gene symbols, whatever the organism studied; row order is not kept.

Column: CPR-53-e12892-s001.docx-2-Name
Caption: The methods used for construction of the targeting vector pAAV**S1**  Supplementary Material  Click here for additional data file
Genes (5): AKT3, DNMT3B, MDM4, NOTCH2NLA, PIK3C2B
